Gene lists read by software from the paper's tables and supplementary files (Rummagene). Names were converted to human gene symbols, whatever the organism studied; row order is not kept.

Genes (317): ABCD3 ACAP3 ACSL1 ADAMTS4 AHI1 AKT1S1 AKT3 AMBRA1 AP3B2 ARAP3 ARHGEF9 ATCAY ATE1 ATF2 ATP2C1 ATXN1 BACE1 BCAS2 C1QA CACNA1A CACNA2D1 CACNA2D2 CACNB1 CACNB4 CACNG4 CACNG5 CANX CASC3 CASQ1 CBX5 CCBE1 CCN1 CCN2 CCND2 CCNY CD24 CD9 CDK12 CEBPB CELF1 CERS1 CERT1 CHN2 CILK1 CIT CLASP2 CLINT1 CLTC CNTNAP2 COL1A1 COPE CPT1A CPT2 CREB1 CRHR1 CSF1R CTHRC1 CTNNA2 CTNND2 CXCL14 DCC DDR1 DICER1 DLC1 DLG4 DLL3 DMD DNAJA1 DNAJC13 DNAJC5 DNM1L DOCK1 DSP DUSP6 EDN3 EFNA5 EFNB1 EFNB2 EIF4EBP1 EIF4G1 ENAH EPAS1 EPHA7 ERBB4 ERRFI1 ETS1 EXT1 EYA3 EZR F2R F3 FAM53A FBXO32 FGF14 FLNB FOXO1 FOXP2 FRZB FSHB GAB1 GABRA1 GABRA4 GABRA5 GABRD GADD45G GAL GALNT2 GAS1 GCLC GH1 GHR GHRHR GJB1 GJE1 GLO1 GLRB GNA13 GNAO1 GNAQ GNB1 GPC3 GPD2 GPI GPR85 GRIA1 GRIA3 GRID2 GRIK2 GRIP1 GRM3 GRSF1 GSK3B GSN GTF2B HDAC2 HDAC5 HDAC9 HEXIM1 HFE HIF1A HIPK3 HMGB2 HMOX1 HNRNPA2B1 HOPX HSPA1B HTR1A IL1RAPL1 ISL1 ISLR2 ITGAV JARID2 JUN KCNA1 KCNAB2 KCNIP2 KCNJ10 KCNK3 KCNMA1 KCTD3 KIF1B KIF5B LEF1 LHX3 LIMK1 LIMS1 LIMS2 LSAMP MAGI2 MAPK8 MAPK8IP1 MCHR1 MORF4L1 MTMR14 NBEA NCALD NCAPH NCOA2 NDEL1 NEDD4 NFIA NFKBIA NHERF1 NHERF2 NISCH NOTCH1 NPAS4 NR2F1 NR2F2 NR3C1 NRXN1 NSD2 OGA PCSK1 PDE10A PDLIM5 PEX19 PEX5 PHF21A PIK3R1 PIM3 PLP1 POU2F1 POU3F2 PPP1R12B PREPL PRICKLE1 PRL PRRX1 PTCH1 PTEN PTGDS PTGS1 PTK2 PTPRD PTPRF PTPRG PUM1 PURB QKI RAB23 RAB27B RCAN2 RIMS2 RNF20 RORA RXRA SALL1 SALL3 SCARB1 SCN8A SEC11C SEC24C SFPQ SFRP1 SGIP1 SHROOM3 SLC10A1 SLC12A5 SLC19A2 SLC1A3 SLC23A2 SLC25A13 SLC2A1 SLC2A4 SLC38A1 SLC38A10 SLC4A7 SLC6A4 SLC6A6 SLC7A8 SLC8A1 SLCO1C1 SMG1 SNTB1 SOD2 SORBS1 SOX10 SOX2 SOX9 SPP1 SPRED2 SRC SRP54 SRSF10 SRSF7 STAT3 STOM STON1 STX1A STXBP3 STXBP5 SULF2 SYT1 SYT2 TBL1X TCF7L2 TEAD1 TF TGFB3 TGFBR2 TGFBR3 TGM2 TIE1 TLL1 TNKS2 TP53BP2 TPH2 TPM1 TRIM9 TRIP6 TRPS1 TSHB TSHZ3 TXNRD1 TYROBP UBE2K UCHL3 UHMK1 USP3 VAMP2 VANGL1 VLDLR VPS53 VTI1A WASF2 WDFY3 WWOX XRN1 YWHAE YWHAG ZBTB16 ZEB1 ZEB2 ZFP36 ZIC1 ZNF106
Column: pone.0082435.s005.xlsx-EtOH_Responsive_GeneOntolo-Unnamed_19

Genes (300): ABCD3 ACSL3 ADAMTS20 ADAP2 ADIPOR2 AHI1 AKAP10 AKT3 AP3B2 ARAP3 ATE1 ATF2 ATP6V0A4 ATXN1 BACE1 BTG2 CACNA2D2 CALM3 CANX CBX5 CCBE1 CCN1 CCND2 CD24 CD9 CELF1 CERS1 CERT1 CHD2 CHL1 CHORDC1 CIAO2A CISD2 CIT CLASP2 CLDN5 CNKSR3 COL13A1 COL1A1 COPA CPEB1 CPT1A CREB1 CRHR1 CTHRC1 CTNNA2 CTNND2 CXCL14 CYP1B1 DGKH DICER1 DLC1 DLG4 DLL3 DMD DMTF1 DNAJC5 DNM1L DOCK4 DSP DST DYNC1LI1 EBF1 EDN3 EIF4EBP1 ELAVL1 EMP1 ENAH EPAS1 EPCAM EPS8 ERBB4 ERN1 ETV5 EYA3 F2R FEZ1 FGF14 FGFRL1 FLNB FOXO1 FOXP2 FRMD5 GAB1 GABRA5 GAL GAS1 GFAP GH1 GHR GHRHR GLRX3 GNA13 GNAO1 GNAQ GNB1 GPC3 GPD2 GPI GRIA4 GRID2 GRIK2 GRIP1 GSK3B HCRT HDAC2 HDAC5 HES5 HEXIM1 HFE HIF1A HMGB1 HNRNPA2B1 HOPX HRH3 HS2ST1 HSD17B11 HSF1 HSPA1B IDS IL1RAPL1 ISL1 ITGAV ITGB8 ITSN1 JARID2 JUN KCNA4 KCNAB2 KCNB1 KCNJ10 KCNMA1 KCNQ1 KCTD3 KIF1B KLF15 LAMP2 LASP1 LCN2 LCP1 LEF1 LHB LIMK1 LIMS1 LITAF LMNB1 LYNX1 MALT1 MAP2K4 MAP2K7 MAP3K7 MAP4K4 MAPK10 MAPK8 MCHR1 MORF4L1 MTSS1 NCAM1 NCOA2 NDEL1 NDNF NFIA NFKBIA NHERF1 NISCH NPAS4 NPEPPS NR2F1 NR2F2 NR3C1 NRG3 NSD2 NUP205 OGA OGT PACSIN1 PAN3 PCSK1 PCSK2 PDLIM7 PEX19 PEX5 PIK3R1 PLCL1 PLPP3 PNPLA2 POU3F2 PREPL PRKAG1 PRKCB PTCH1 PTEN PTGS1 PTK2 PTPRD PTPRG PTPRN2 PTPRS QKI RAB23 RAC2 RANBP2 RBM28 RCAN2 RFX4 RHOU RIMS2 RNF41 RORA RORB RPS6 RREB1 RXRA RYR3 SALL1 SCN8A SCP2 SDHA SEC11C SEC24C SERP1 SFPQ SFRP1 SGIP1 SHC3 SLC12A5 SLC16A9 SLC19A2 SLC2A1 SLC2A4 SLC6A4 SLC6A6 SLC7A10 SLC7A14 SLC7A5 SLC8A1 SMARCA2 SMG1 SMPD2 SNTB1 SOD2 SORBS1 SOX10 SOX2 SOX4 SOX9 SPP1 SRC SRRM1 SRRM4 SRSF2 STAT3 STK11IP STRN STX1A SUFU SULF2 SULT1A1 SUPT16H SYNE1 SYT1 SYT2 TAC1 TAC3 TAF1 TBL1X TCF7L2 TERF2 TGFB3 TGFBR2 THBS3 TIA1 TJP2 TK2 TOB2 TPM1 TRIM9 TRIP6 TRPM3 TRPS1 TTC19 TXNRD1 UBE3A UHMK1 USP7 UTRN VAMP1 VAMP2 VAV3 VIT VLDLR VRK1 WASF2 WWC1 YWHAE ZBTB16 ZDHHC13 ZEB2 ZFP36 ZIC3
Column: pone.0082435.s005.xlsx-EtOH_Responsive_GeneOntolo-Unnamed_20

Genes (264): ABCD3 ACSL1 ADIPOR2 ARAP3 ARHGEF25 ARHGEF9 ARID4B ATE1 ATF2 ATN1 ATP6V0A4 ATXN1 BBS9 BPNT1 CACNA2D2 CACNG4 CADM2 CADM3 CANX CASC3 CASQ1 CAT CCBE1 CCN2 CD9 CDKN1A CELF1 CERS1 CHL1 CHM CIT CLASP2 CNTNAP2 COL12A1 CPT1A CRLF1 CTHRC1 CTNND2 CXXC1 CYTH1 DAPK2 DCC DCLRE1A DDAH1 DDIT4 DGCR8 DICER1 DKK3 DLC1 DLGAP3 DMD DNAJA1 DNAJC5 DNM1L DOCK1 DSP DYNC1LI1 EBF1 EDN3 EFNB2 EHD1 EIF3E ENAH EPAS1 EPHA4 ERBB4 ERBIN ERRFI1 ETS1 ETV5 EXOC6B EXT1 F2R F3 FAM53A FEZ1 FGF14 FGFRL1 FLNB FLT1 FOXO1 FOXP2 FSHB GAB1 GABRA1 GABRD GAL GFAP GH1 GHR GHRHR GLRB GNA13 GNAQ GNB1 GPC3 GPD2 GRB14 GRIA1 GRIA3 GRID2 GRIK2 GRIP1 GSK3B GTF2B HCRT HDAC2 HDAC9 HES5 HEXIM1 HIF1A HMOX1 HRH3 HSF1 HSPA1B HTR1A IDS INSIG2 ITGAV ITGB8 ITPR1 ITSN1 JUN KCNJ10 KCNK3 KCNQ1 KCNQ3 KIF1B KMT5B LAMB2 LASP1 LEF1 LHB LHX3 LIMK1 MALT1 MAP2K4 MAP6D1 MAPK8IP1 MCHR1 MED1 MERTK MORF4L1 MTMR14 NCAM1 NDEL1 NDNF NFIA NHERF2 NR2F2 NR3C1 NRG3 NSD2 NUP205 OGA PACS1 PAIP1 PAN3 PARVB PBRM1 PCSK1 PCSK2 PDE4D PEX19 PEX5 PIK3R1 PLP1 PPP1R9A PRICKLE1 PRPF38B PTCH1 PTEN PTGS1 PTK2 PTPRF QKI RAB23 RANBP2 RAPGEF6 RBM3 RBM39 RIMS2 RIN3 RIOX1 RORA RPS6 RXRA RYR3 SALL1 SALL3 SCN8A SDC2 SDHA SERP1 SFRP1 SGIP1 SH2B2 SLC1A3 SLC24A4 SLC25A13 SLC25A17 SLC2A4 SLC38A1 SLC6A4 SLC6A6 SLC8A1 SMG1 SMG6 SNTB1 SOD2 SORBS1 SOX10 SOX2 SOX9 SPP1 SPRED2 SPRY4 SRRM1 SRSF10 SRSF2 SSBP2 STAT3 STOM STRN STX1A STXBP3 SUFU SYNE1 SYT11 SYT2 SYTL2 TAC1 TBL1X TCF7L2 TCN2 TEAD1 TERF2 TF TGFB3 TGFBR2 TIMM44 TMIE TNKS2 TPH2 TRIP6 TRPS1 TSC22D3 TSHB TSHZ3 TTLL7 TXNIP TXNRD1 UHMK1 UTRN VAMP1 VLDLR YWHAE YWHAG ZBTB16 ZDHHC13 ZFP36 ZIC1 ZNF469 ZRANB1
Column: pone.0082435.s005.xlsx-EtOH_Responsive_GeneOntolo-Unnamed_21

Genes (258): ABCA7 ABCD3 ADAMTS4 AHI1 AKAP10 AKT1S1 AKT3 AMBRA1 ARAP3 ARHGEF12 ARHGEF9 ASAP1 ATCAY ATE1 ATF2 ATXN1 BACE1 BPNT2 CACNA2D2 CANX CAPRIN1 CCBE1 CCN1 CCN2 CD24 CD9 CDC42EP2 CERS1 CHD2 CHL1 CILK1 CIT CNKSR3 CNTFR COL1A1 CREB1 CTNNA2 CTNND2 CTR9 DCC DGCR8 DICER1 DLC1 DLG4 DLGAP3 DMD DNAJC5 DNM1L DOCK5 DSP DSTN DUSP6 DYNC1LI1 EDN3 EFNA5 EFNB2 EIF3E EIF4EBP1 ELAVL1 EPAS1 EPB41L3 ERBB4 ERN1 F2R FGFRL1 FLCN FLI1 FLNB FLT1 FOXO1 FOXP2 FXR1 FXR2 FZD2 GAB1 GABRA1 GABRD GAL GAS1 GH1 GHR GHRHR GJB1 GLRB GLRX3 GNA13 GNAQ GOSR1 GPC3 GPI GPR34 GRIA4 GRID2 GRIP1 GSK3B GTPBP4 HADHB HBA2 HDAC2 HFE HIF1A HLA-DQA1 HMGB1 HMOX1 HNRNPA2B1 HNRNPK HOPX HRH3 HSF1 HTR1A ISL1 ITGB8 ITPR1 KCNC1 KCNJ10 KCNK3 KCNMA1 KCNQ1 KCNQ3 KCTD3 KIF5B KMT5B LAMP2 LASP1 LCP1 LHB LIMK1 LIMS1 LMNB1 LYNX1 MAP2K4 MAP6D1 MAPK8 MAPK8IP1 MCHR1 MED12L MORF4L1 NBEA NCAM1 NCOA2 NFIA NHERF1 NR2F2 NR2F6 NR3C1 NSD2 NUP205 OGA PACS1 PAN3 PCSK1 PDLIM5 PDLIM7 PEX19 PEX5 PIK3R1 PLCL1 PLP1 PNMA1 PPARA PREPL PRICKLE1 PSMD14 PTCH1 PTEN PTGS1 PTK2 PTPN4 PTPRF PTPRG PTPRS QKI RAB23 RAB27B RBBP6 RFX4 RIN3 RORA RPL41 RPS6 RRS1 RXRA SALL1 SALL3 SCN8A SERP1 SFRP1 SGIP1 SH3BGR SHROOM3 SLC10A1 SLC12A5 SLC25A13 SLC2A1 SLC2A4 SLC38A1 SLC6A4 SLC6A6 SLC7A14 SMG1 SMG6 SNTG1 SOD2 SORBS1 SOX2 SOX9 SPP1 SPRY4 SPTBN1 SRC SRP54 SRRM1 SRRM2 SRSF10 SRSF7 SS18 STAT3 STX1A STXBP3 STXBP5 SULF2 SYNE1 SYT1 SYT11 SYT2 TAC1 TAOK3 TBL1X TCF7L2 TERF2 TESC TF TGFB3 TGFBR2 TIE1 TK2 TNIK TPH2 TPM1 TSHB TSHZ3 TTBK2 TTC19 TXNIP TYROBP UBE3A UCHL3 UTRN VAMP1 VAV3 VLDLR VTI1A WWOX YWHAG ZDHHC13 ZEB1 ZIC1 ZIC3
Column: pone.0082435.s005.xlsx-EtOH_Responsive_GeneOntolo-Unnamed_22

Genes (222): ADAMTS4 ADAP2 ADIPOR2 AGAP3 AHI1 ARAP3 ARHGEF9 ATCAY ATE1 ATF2 ATXN1 BACE1 BBS9 BPNT2 CACNA2D2 CACNG4 CAPRIN1 CASC3 CCBE1 CCN1 CD9 CDC42BPB CDC42EP2 CERS1 CERT1 CILK1 CIT CRHR1 CTNNA2 CXCL14 DDAH1 DDIT4 DICER1 DLC1 DMD DMTF1 DNAJC5 DNM1L DOCK1 DUSP6 DYNC1LI1 EFNB2 EIF3E ELAVL1 ENAH EPAS1 ERBB4 ETS1 EXT1 EYA3 F2R F3 FEZ1 FGF14 FLNB FLT1 FOXO1 FOXP2 FRMD4B FRZB FUT8 FXR1 GABRA5 GAL GEM GHR GHRHR GNAO1 GNB1 GP5 GPC3 GPD2 GPR34 GPR85 GRID2 GRIK2 GRIP1 GRM3 GSK3B GTF2F2 HCRT HDAC2 HDAC5 HIF1A HIF3A HIPK3 HMGB1 HMGB2 HMOX1 HNRNPA2B1 HRH3 HS2ST1 HSF1 IDS ISL1 ITGAV JUN KCNA1 KCNB1 KCND2 KCND3 KCNJ10 KCNJ9 KCNK3 KCNMA1 KCNQ1 KCTD3 KLF15 LAMP2 LASP1 LEF1 LIMK1 LYNX1 MALT1 MAP2K4 MAP6D1 MCHR1 MERTK MINPP1 MTMR14 NAV3 NCAM1 NCOA2 NDEL1 NFIA NFKBIA NHERF1 NISCH NPAS4 NR2F2 NR3C1 NSD2 OGA PCSK2 PDLIM7 PEX19 PEX5 PIK3R1 PLP1 PPARA PSME4 PTCH1 PTEN PTGS1 PTK2 PTPRG QKI RAB31 RAD21 RANBP2 RASSF1 RBCK1 RNF14 RORA RPS6 RXRA RYR3 SALL3 SCGN SCN8A SDC2 SEC24C SERP1 SFPQ SFRP1 SLC10A1 SLC12A5 SLC24A4 SLC2A1 SLC2A4 SLC38A1 SLC4A7 SLC6A4 SLC8A1 SLCO4A1 SMC1B SMG1 SMG6 SOD2 SORBS1 SOX2 SOX4 SOX9 SPP1 SPRY4 SPTBN1 SRC SRRM1 SRSF2 STK38 STX1A STXBP3 STXBP5 SYNE1 SYT1 SYT2 SYTL2 TAC1 TAF1 TCF20 TCF7L2 TERF2 TF TGFB3 TGM2 TIA1 TLL1 TNIK TNNT1 TPM1 TRIP6 TRPM3 TRPM7 TXNIP TYROBP UBE3A UTRN VAV3 YWHAE ZBTB16 ZFX ZIC1
Column: pone.0082435.s005.xlsx-EtOH_Responsive_GeneOntolo-Unnamed_23

Genes (229): ABCC4 ABCD3 ADAMTS4 ADAP2 ADIPOR2 AHI1 ANAPC10 ARID4B ATE1 ATP6V0A4 ATXN1 BACE1 BCAS2 BMF CAB39L CACNA2D2 CCN1 CCNY CD24 CDKN1A CELF2 CISD2 CIT CLINT1 CNKSR3 CTNNA2 DBP DDIT4 DGCR8 DICER1 DLC1 DLG4 DMD DNM1L DSTN DUSP6 EFNA2 EHD1 EIF4G1 ELAVL1 EPAS1 ERBB4 ERBIN ERRFI1 ETV5 EYA3 F2R F3 FBL FGF14 FIGN FLNB FLT1 FOXO1 FOXP2 FRZB FXR1 FZD2 GAB1 GABRG3 GAL GAS1 GFRA2 GH1 GHR GHRHR GLRB GLRX3 GNA13 GP5 GPC3 GPI GPR34 GRB14 GRIA1 GRIA3 GRIA4 GRID2 GRIK2 GRM3 GSK3B GSTZ1 GTPBP4 H2AZ1 HCRT HDAC2 HIF1A HLA-DQA1 HMGB1 HMOX1 HOPX HSPA1B IL1RAPL1 IPO7 IRAG1 ITPR1 JAK1 JUN KCNA1 KCNB1 KCNC1 KCND2 KCNJ10 KCNJ9 KCNK3 KCNMA1 KCNQ1 KCNQ3 KIF2A KLF15 LAMP2 LASP1 LCN2 LCP1 LEF1 LHX3 LIMK1 LIMS1 MALT1 MAP2K4 MAP4K4 MORF4L1 NAPB NBEA NCALD NCAM1 NDNF NET1 NPAS4 NR2F1 NR2F2 NSD2 NUP205 NUP42 PBRM1 PCSK1 PDLIM5 PEX5 PIK3R1 PIM3 PLA2G3 PLEKHG1 PTEN PTK2 PTPRD PTPRF PTPRG PVALB QKI RAB23 RAD21 RBCK1 RCAN2 RGS7 RIN3 RNF20 RORA RXRA RYR3 SALL1 SALL2 SCN8A SERP1 SFRP1 SGIP1 SHMT1 SLC1A3 SLC2A1 SLC2A4 SLC6A4 SLC8A1 SLCO4A1 SMG1 SMG6 SNTG1 SOD2 SORBS1 SOX10 SOX2 SOX4 SOX9 SPP1 SPTBN1 SRC SRRM2 STARD5 STK38 STRN STX1A STXBP3 STXBP5 SULF2 SYT1 SYTL2 TAC1 TAC3 TCF20 TCF7L2 TEKT4 TERF2 TESC TF TGFB3 TGFBR2 TGM2 THBS3 THOC7 TIE1 TJP2 TPM1 TRIP6 TSHB TTLL4 TTR TUBB4B TXNIP TXNRD1 UCHL3 UHMK1 VAMP1 VAV3 VEZF1 WASF2 YWHAE ZBTB16 ZDHHC17 ZEB1 ZIC1 ZNF592
Column: pone.0082435.s005.xlsx-EtOH_Responsive_GeneOntolo-Unnamed_24

Genes (186): ABCC4 ATCAY ATP2C1 ATP6V0A4 ATXN1 BACE1 BBS9 CACNA2D2 CADM3 CCBE1 CDC42BPB CDC42EP2 CDC73 CEBPB CELF1 CHL1 CILK1 CIT CLDN5 CNKSR3 CTHRC1 CTNNA2 DDIT4 DICER1 DIDO1 DKK3 DLC1 DMD DSTN DYNC1LI1 EFNB2 EGFL7 EIF3E EIF4EBP1 EPHA7 ERBB4 ERRFI1 ETS1 ETV5 ETV6 EXT1 EZR F2R FEZ1 FGF14 FIGN FLNB FOXP2 FZD2 GAB1 GABRA4 GABRD GAL GAS1 GFRA2 GH1 GHR GHRHR GNAQ GNB1 GPC3 GPD1 GPI GRIA1 GRIA3 GRIK2 GRIP1 GRM3 GSK3B GSN GTF2A1 GTF2F2 HDAC2 HEXIM1 HFE HIF1A HMGB1 HMGB2 HMOX1 HOPX HSPA1A HSPA1B HTR1A IDS IPO7 IPO8 ISL1 ITGB8 ITPR1 JAK1 JARID2 JUN KCNA1 KCNB1 KCNC1 KCND2 KCNJ10 KCNMA1 KCNQ1 KIF1B KMT5C LCP1 LEF1 LGI3 LHX3 LIMK1 MAP2K4 MAPK8IP1 MCHR1 NCAM1 NFIA NR2F2 NR3C1 NSD2 NSRP1 OGA PANX3 PDE10A PDLIM5 PEX5 PIK3R1 PREPL PTCH1 PUM1 QKI RANBP2 RAPGEF6 RASSF1 RBCK1 RGS16 RHOU RIMS2 RNF20 RORA RORB RXRA RYR3 SALL1 SFRP1 SH2B2 SLC12A5 SLC1A3 SLC2A1 SLC6A4 SLC6A6 SLC7A10 SLIT3 SMG6 SMPD2 SOD2 SORBS1 SOX10 SOX2 SOX4 SOX9 SPP1 SRC SRSF10 SRSF2 STX1A SULT1A1 SYT1 TEAD1 TEKT4 TERF2 TGFBR2 TGM2 TJP2 TK2 TNKS2 TNNT1 TRPM3 TRPS1 TTC3 TXNIP UBE3A UHMK1 VAMP1 VAV3 VLDLR WASF2 WIPF3 WWC1 YWHAE ZEB1 ZNF469
Column: pone.0082435.s005.xlsx-EtOH_Responsive_GeneOntolo-Unnamed_25

Genes (176): ABCC4 ADAMTS4 AGAP3 AP3B2 ARHGEF9 ASAP1 ATE1 BBS9 BICD2 CAPRIN1 CCBE1 CCN1 CELF2 CEPT1 CHL1 CILK1 DCC DDX42 DGCR8 DLC1 DMD DOCK1 EFNB2 EGFL7 EPS8 ERBB4 ETV6 EXT1 EYA3 EZR F2R F3 FGFRL1 FLCN FLNB FOXO1 FOXP2 FZD2 GABRA5 GABRD GH1 GHR GHRHR GJB1 GLRB GNAO1 GNAQ GNB1 GPI GPR85 GRB14 GRIA4 GRID2 GSK3B GTPBP4 H2AZ1 HCRT HDAC2 HES5 HIF1A HIF3A HMGB1 HMOX1 HOPX HRH3 HSF1 HSPA1A HSPA1B IL1RAPL1 IPO7 IPO8 ISL1 ITGAV ITPR1 ITSN1 JAK1 KCNA1 KCNB1 KCNC1 KCND3 KCNJ10 KCNJ9 KCNK3 KCNMA1 KCNQ1 KIF5C KIRREL3 KLF15 LAMB2 LEF1 LGI3 LIMS1 LSAMP MAP2K4 MAPK8IP1 MCHR1 NAPB NBEA NCOA2 NR3C1 NRXN3 NSD2 OGA PBRM1 PEX19 PEX5 PIM3 PSMC4 PTK2 PTPRF PURB QKI RAB23 RAB31 RASSF1 RGS7 RORA RTL1 RXRA SALL1 SCN8A SERP1 SFRP1 SIN3B SLC12A5 SLC19A2 SLC1A3 SLC2A1 SLC2A4 SLC38A1 SLC4A7 SLC6A4 SLC8A1 SLIT3 SOD2 SOX10 SOX2 SOX9 SPP1 SPTBN1 SRC SRPK2 SRSF10 STX1A SYNE1 SYTL2 TAC1 TAC3 TAF1 TBL1X TCF7L2 TEAD1 TGFB3 TGFBR2 THBS3 TK2 TLL1 TMIE TNIK TPH2 TRIP6 TRPM7 TRPS1 TSHB TXNIP TYROBP UBE3A UBE3C UTRN VAMP1 VAV3 VLDLR WWOX YWHAE ZBTB16 ZEB1
Column: pone.0082435.s005.xlsx-EtOH_Responsive_GeneOntolo-Unnamed_26

Genes (167): ABCA7 ABCC4 ABCD3 ADAMTS4 AGAP3 AP3B2 ARHGEF9 ATXN1 BICD2 CAMTA1 CAPRIN1 CELF1 CHL1 CILK1 CIT CLDN5 COL13A1 CPSF6 CXCL14 DAAM2 DDAH1 DGCR8 DLC1 DLG4 DLGAP3 DMD DUSP6 EFNA5 EFNB2 EPS8 ERBB4 ETS1 ETV5 EXOC5 F2R F3 FGF14 FGFRL1 FIGN FNBP1 FOXO1 FZD2 GAB1 GABRA1 GAL GGA2 GH1 GHR GLRB GNAO1 GNAQ GNB1 GPC3 GPI GRIA4 GRID2 GRIK2 GRK5 GSK3B HADHB HCRT HDAC2 HIF1A HMGB1 HMOX1 HNRNPK HOXB3 HRH3 HSF1 HSPA1B IL1RAPL1 IPO7 IRAG1 ISL1 ITGAV ITPR1 JUN KCNA1 KCNB1 KCNC1 KCND2 KCND3 KCNJ10 KCNK3 KCNQ1 KCNQ3 KMT5C KPNA1 LACTB2 LEF1 LHX3 MALT1 MAP2K4 MORF4L1 NCALD NFIA NR3C1 NRXN1 OGA OLFM1 OPLAH PBRM1 PEX5 PTCH1 PTK2 PUM1 QKI RALGAPA1 RANBP2 RHOJ RXRA RYR3 SALL1 SALL3 SCN8A SERP1 SFRP1 SGIP1 SGK3 SH2B2 SHROOM3 SLC1A3 SLC2A1 SLC38A1 SLC38A10 SLC6A4 SLC7A10 SLC7A5 SLIT3 SMC2 SOD2 SORBS1 SOX10 SOX2 SOX4 SOX9 SPP1 SPTBN1 SRC SRRM2 ST13 STXBP3 SYNE1 SYT1 SYT2 TAC1 TCF7L2 TF TGFB3 TGFBR2 TGM2 TLE3 TOB2 TPM1 TRIP6 TRPM7 TRPS1 TYROBP UBE3A UHMK1 UTRN VAMP1 VLDLR WWC1 YWHAE ZFP36 ZIC1
Column: pone.0082435.s005.xlsx-EtOH_Responsive_GeneOntolo-Unnamed_27

Genes (157): ABCA7 ABCC4 ADAMTS4 AP3B2 ATE1 ATP2C1 ATXN1 BACE1 BBS9 CBX5 CCN1 CISD2 CIT CLASP2 CNBP DAAM2 DDIT4 DGCR8 DICER1 DLC1 DNAJC5 DNM1L DSP EIF4EBP1 EP400 ERBB4 ERRFI1 ETV5 F2R FGF14 FGFRL1 FLI1 FLT1 FOXO1 GAB1 GABRA5 GEM GFRA2 GHR GHRHR GJB1 GNA13 GNAO1 GNB1 GPC3 GPD2 GRB14 GRIA3 GRIA4 GRID2 GRIK2 GRIP1 GRM3 HCRT HDAC2 HES5 HFE HIF1A HLA-DQA1 HMGB1 HMGB2 HMOX1 HNRNPA2B1 HOPX HOXD4 HRH3 HSF1 IL1RAPL1 IPO8 IRAG1 ISL1 ITGAV ITPR1 JARID2 JUN KCNA1 KCNA4 KCNB1 KCNC1 KCND3 KCNJ10 KCNMA1 KCNQ1 KCNQ3 KIF1B KLF15 KMT5C KPNA1 LEF1 LGI3 LIMS1 MAP2K4 MAPK8IP1 METAP1 NCOA2 NPAS4 NR2F2 NR3C1 NSD2 NUP42 OGA PEX5 PTCH1 PTK2 PVALB RAB11FIP4 RBCK1 RBM39 RIN3 RREB1 RXRA SALL1 SCGN SCN8A SGIP1 SIN3B SLC24A4 SLC38A1 SLC7A5 SLC8A1 SOD2 SORBS1 SOX2 SOX4 SPP1 SPTBN1 SRC SRPK2 SSBP2 STRN STX1A STXBP3 SYNE1 SYT1 TAC1 TCF7L2 TESC TF TGFB3 TGFBR2 TIMM44 TK2 TNIK TRIP6 TSHB TXNRD1 UBE3A UTRN VAV3 VEZF1 VLDLR WWP1 YWHAE YWHAG ZBTB7B ZEB1 ZIC3
Column: pone.0082435.s005.xlsx-EtOH_Responsive_GeneOntolo-Unnamed_28

Genes (157): ADAMTS4 AHI1 ANAPC10 AP3B2 APPBP2 BACE1 BCL11A BICD2 CADM3 CCBE1 CILK1 CISD2 CIT CLASP2 CXCL14 CXXC1 DGCR8 DICER1 DLC1 EFNB2 EPAS1 EPB41L3 EPCAM ERBB4 ERRFI1 EXT1 EZR F2R F3 FBL FEZ1 FGF14 FLNB FLT1 FOXO1 FOXP2 FXR1 GAB1 GABRA1 GABRA4 GGA2 GHR GLO1 GLRB GNA13 GNAO1 GNAQ GNB1 GPC3 GPD2 GRB14 GRIA4 GRIK2 GRK5 GSK3B HCRT HEXIM1 HIF1A HLA-DQA1 HMGB1 HMGB2 HMOX1 HNRNPK HTR1A ITPR1 JARID2 JUN KAT6B KCNA1 KCNA4 KCNB1 KCNC1 KCND2 KCND3 KCNJ10 KCNJ9 KCNK3 KCNMA1 KPNA1 LASP1 LEF1 LHB LIMK1 LIMS1 MALL MAP2K4 MAPK8IP1 MCHR1 NBEA NDEL1 NR2F1 NR2F2 NR3C1 NSD2 NUP205 OGA PIK3R1 PTPN4 RALGAPA1 RASL10A RASSF1 RIMS2 RPS6 RXRA RYR3 SALL2 SCGN SCN8A SERP1 SH2B2 SHC3 SIN3B SLC10A1 SLC12A5 SLC1A3 SLC38A1 SLC6A4 SLCO1C1 SMC1B SMG6 SORBS1 SOX9 SRC SS18 STRN STX1A STXBP3 SYNE1 SYT2 TAC1 TBL1X TCF12 TCF7L2 TCN2 TEAD1 TF TGFB3 TGFBR2 TGM2 TK2 TRIP6 TRPM7 TSHB TTBK2 TUBB4B TXNIP TXNRD1 TYROBP UBE3A USP7 UTRN VRK1 WDFY3 YWHAE YWHAG ZEB1 ZIC3
Column: pone.0082435.s005.xlsx-EtOH_Responsive_GeneOntolo-Unnamed_29

Genes (138): ADAMTS4 ADIPOR2 AHI1 APPBP2 ARHGEF12 ARHGEF9 CACNG4 CADM3 CAPRIN1 CCN1 CISD2 CTHRC1 DAAM2 DLC1 DYNC1LI1 EBF1 EP400 ETS1 EXT1 FGFRL1 FIGN FLNB FLT1 FOXO1 FOXP2 GABRA1 GABRA5 GAL GAS1 GGA2 GHR GJB1 GLRB GLRX3 GNA13 GNAO1 GNAQ GPD2 GPR12 GRB14 GRIA3 GRIA4 GRIP1 GRM3 GSK3B GTPBP4 HCRT HDAC2 HFE HIF1A HMGB1 HMOX1 HNRNPA2B1 HOPX HSPA1B ISL1 ITPR1 ITSN1 JARID2 JUN KCNA1 KCNA4 KCNC1 KCND2 KCNJ10 KCNMA1 KCNQ3 KIF1B KIF2A KPNA1 LASP1 LEF1 LIMK1 LIMS1 LSAMP MAP2K4 MCHR1 MED18 MORF4L1 MTMR14 NISCH NR3C1 NSD2 OGA PDLIM5 PRDM2 PSME4 PTPRG PVALB RAB11FIP4 RBM28 RXRA RYR3 SALL1 SERP1 SFRP1 SH2B2 SLC12A5 SLC2A1 SLC2A4 SLC6A6 SLC8A1 SNTG1 SOD2 SORBS1 SOX10 SOX2 SOX9 SPP1 SRRM1 STX1A STXBP3 SYT1 SYT2 TEAD1 TERF2 TGFB3 TGFBR2 TGM2 THBS3 TK2 TNPO1 TPM1 TRPM7 TRPS1 TTR UBE2R2 UBE3A UCHL3 UTRN VAV3 VLDLR WIPF3 YWHAE ZBTB16 ZEB1 ZFP36 ZFX
Column: pone.0082435.s005.xlsx-EtOH_Responsive_GeneOntolo-Unnamed_30

Genes (118): ADAMTS4 AMOTL1 ARHGEF9 ARL8B ATE1 BPNT2 CACNG4 CBX5 CCN1 CDC42EP2 CELF1 CISD2 CIT CXXC1 DLGAP3 DLL3 DNAJC5 DYNC1LI1 EGFL7 ERBB4 EZR F2R FLT1 FOXP2 FXR1 FZD2 GAB1 GABRA1 GAS1 GGA2 GHR GHRHR GLRX3 GNAO1 GNAQ GPC3 GPR12 GRIA3 GRIA4 GRID2 GRIK2 GSK3B GTPBP4 GUCY1A2 HCRT HIF1A HMGB1 HMOX1 HNRNPK HOPX HSPA1B HTR1A IDS ISL1 ITPR1 JARID2 JUN KCNA1 KCNA4 KCNB1 KCNC1 KCNJ10 KCNK3 KCNQ1 KIF1B KLF15 KPNA1 LASP1 LEF1 LHB MAP2K4 MCHR1 NR2F1 NSD2 NUP205 OGA PRRC2C PVALB RBCK1 RIF1 RIMS2 RTL1 RYBP SALL1 SCN8A SGIP1 SHC3 SHROOM3 SLC1A3 SLC24A4 SLC7A14 SLC8A1 SOD2 SOX10 SOX2 SOX9 SPP1 SPTBN1 SRC SS18 ST13 STXBP3 SYNE1 TBL1X TCF7L2 TEAD1 TGFBR2 THAP1 TIA1 TLE3 TNIK TRIP6 TTBK2 TXNIP UBE3A ZBTB16 ZEB1 ZFP91
Column: pone.0082435.s005.xlsx-EtOH_Responsive_GeneOntolo-Unnamed_31

Genes (115): ADAMTS20 APOLD1 ARHGEF9 ATE1 CACNG4 CAPRIN1 CILK1 CIT DGCR8 DICER1 DKK3 DLC1 DMD EPCAM ERBB4 EXOC6B EXT1 F3 FGF14 FGFRL1 FIGN FLNB FNDC3A FOXO1 FOXP2 GAB1 GABRA1 GABRD GAS1 GEM GHR GHRHR GLRB GNA13 GNAQ GRIA4 GRID2 GRIK2 GRIP1 GRK5 GSK3B HADHB HCRT HDAC2 HFE HMGB1 HMOX1 HNRNPA2B1 HOPX HSPA1A HTR1A IDS ING5 ITGAV ITGB8 ITPR1 JARID2 JUN KCNA1 KCNB1 KCND3 KCNK3 KCNMA1 KIF5B LACTB2 LDHB LEF1 LMNB1 MALL MAP2K4 MCHR1 NCALD NCOA2 NDEL1 NR2F2 NRG3 PDLIM5 PRDM2 PVALB RAB11FIP4 RNF220 RRS1 SALL3 SCN8A SERP1 SH2B2 SHROOM3 SLC1A3 SLC2A4 SLC38A1 SOD2 SORBS1 SOX2 SOX9 SPP1 SPTBN1 SRC SRP54 SRRM1 STX1A TAF1 TEAD1 TIE1 TNPO1 TPM1 TRIP6 TTC3 TTR TYROBP UTRN VAMP1 VLDLR YWHAG ZBTB16 ZIC3
Column: pone.0082435.s005.xlsx-EtOH_Responsive_GeneOntolo-Unnamed_32

Genes (104): AQP11 ASAP1 ATE1 ATXN1 BACE1 CACNG4 CASC3 CBX5 CCN1 CELF1 CHORDC1 CIT CRCP CTHRC1 DLC1 DLGAP3 EIF3E EPCAM ERBB4 ERRFI1 ETV6 FGFRL1 FLT1 FNDC3A FOXP2 GAB1 GAL GLRX3 GNAO1 GNAQ GPC3 GPI GRB14 GRIA4 GRID2 GRIK2 GRIP1 GSK3B HDAC2 HIF1A HSPA1B IDS ITGAV ITGB8 ITPR1 JUN KCNA1 KCND2 KCND3 KCNJ10 KCNK3 KCNMA1 KCNQ1 LIMK1 LIMS1 LSAMP MAP2K4 MCHR1 NBEA NCOA2 NDEL1 NIPAL4 NR3C1 NUS1 PAICS PDLIM5 PTK2 RASL10A RBCK1 RHOU RYR3 SCN8A SERP1 SFRP1 SLC12A5 SLC1A3 SLC2A1 SMC1B SOD2 SORBS1 SOX2 SOX4 SOX9 SPP1 SPRY4 SPTBN1 SRC STX1A SYNE1 SYT2 TCF12 TK2 TNPO1 TPM1 TRPM7 TXNIP TXNRD1 UBE3A UCHL3 UTRN VEZF1 VLDLR YWHAE ZEB1
Column: pone.0082435.s005.xlsx-EtOH_Responsive_GeneOntolo-Unnamed_33

Genes (93): AHI1 APOLD1 ARHGEF9 ASAP1 ATE1 ATP2C1 ATXN1 CAB39L CAPRIN1 DOCK1 EPB41L3 ERBB4 ERRFI1 EZR F3 FLNB GABRD GAL GNA13 GNAO1 GNAQ GPC3 GRIP1 GSK3B GTF2B HCRT HDAC2 HFE HIF1A HMGB2 HOPX HSPA1B IL1RAPL1 ISL1 ITGAV ITPR1 JARID2 JUN KCNA1 KCNA4 KCNB1 KCNC1 KCNJ10 KCNMA1 KCNQ1 KIF5B KIF5C LEF1 LHB LIMK1 LIMS1 LMNB1 MAP2K4 MCHR1 NCALD NDEL1 NIPAL4 NR2F1 NR2F2 NR3C1 NSD2 RAB37 RBCK1 RIF1 RPS6 RXRA SCN8A SH2B2 SHC3 SIN3B SLC24A4 SLC2A1 SLC2A4 SOX2 SOX4 SPP1 SPTBN1 SRC SS18 TAC1 TEAD1 TEKT4 TERF2 TPM1 TRIM2 TXNRD1 UTRN VEZF1 WWC1 YWHAG ZBTB16 ZDHHC17 ZNF469
Column: pone.0082435.s005.xlsx-EtOH_Responsive_GeneOntolo-Unnamed_34

Genes (78): AP3B2 ARHGEF12 ARHGEF9 ATE1 ATXN1 CCN1 CIT CLASP2 CLDN5 CTHRC1 DICER1 DLC1 DLGAP3 EGFL7 EHD2 ERRFI1 F3 FOXO1 FOXP2 FXR1 GHRHR GLRX3 GNAO1 GPI GRB14 GRID2 GRK5 GSK3B GTF2A1 HCRT HMGB1 HMOX1 HOPX HSPA9 ISL1 ITGAV ITPR1 KCNA4 KCNB1 KCNJ10 KCNQ1 KMT5C LIMS1 LMNB1 MAP2K4 MCHR1 NR2F2 NSD2 NSRP1 PAIP1 PDLIM5 PTPRD RBCK1 SALL1 SCN8A SHROOM3 SIN3B SLC1A3 SLC24A4 SLC2A4 SLC7A5 SOX2 SOX9 SPP1 SRC SRP54 STK38 SYNE1 TNIK TRIM2 TYROBP UBE2K UBE3A VAV3 VLDLR YWHAG ZBTB16 ZDHHC17
Column: pone.0082435.s005.xlsx-EtOH_Responsive_GeneOntolo-Unnamed_35

Genes (72): ABCC4 ATP2C1 ATXN1 CBX5 CILK1 DDAH1 DICER1 EHD2 ERRFI1 FIGN GAL GHR GLRB GNAQ GRIA3 GRID2 GRM3 GSK3B GTF2F2 HIF1A HMGB1 HOPX HOXB3 HSF1 HSPA1B HTR1A IL1RAPL1 IPO7 IRAG1 ISL1 ITGB8 ITPR1 JARID2 JUN KCNA1 KCND2 KCNMA1 KIF1B LASP1 LIMK1 MCHR1 NBEA NDEL1 NR2F1 NR3C1 NUP205 RASSF1 RBCK1 RHOJ RXRA SCN8A SERP1 SHC3 SIN3B SLC1A3 SLC6A6 SOX2 SOX9 SRC TAC1 TGM2 TIE1 TNIK TRPS1 TSHZ3 TXNIP TXNRD1 UBA6 UBE3A UCHL3 ZDHHC17 ZFP36
Column: pone.0082435.s005.xlsx-EtOH_Responsive_GeneOntolo-Unnamed_36

Genes (71): AP3B2 ATP2C1 ATXN1 CAB39L CACNG4 CASC3 CIT CNBP DDX42 DICER1 DKK3 DLC1 ERRFI1 FRZB GAB1 GAS1 GHRHR GNAO1 GRIA3 GRIK2 GRM3 GSK3B HIF1A HMOX1 HOXB3 HSPA4L IPO7 ITGAV ITPR1 JARID2 JUN KCNB1 KCNJ10 KCNK3 KCNQ1 LGI3 LIMS1 LMNB1 NBEA NDEL1 NR2F2 NR3C1 RIF1 RNF112 RTL1 SCN8A SERP1 SGIP1 SLC19A2 SLC8A1 SOX10 SRC SS18 SWAP70 SYT2 TCF12 TF TLL1 TRPS1 TSHZ3 TTC3 TXNIP TXNRD1 UBE3A UBXN4 VANGL1 VAV3 VLDLR YWHAE ZIC1 ZIC3
Column: pone.0082435.s005.xlsx-EtOH_Responsive_GeneOntolo-Unnamed_37

Genes (62): AHI1 ARHGAP21 ATE1 ATP2C1 ATXN1 CACNG4 CARNS1 CBX5 CCN1 DDX42 DNAJA1 EIF3E EVI5 FGFRL1 FIGN FOXP2 GABRA1 GABRD GLRB GLRX3 GNAO1 GRIA3 GRIA4 GRID2 GRIP1 HFE HIF1A HMGB1 HSPA9 IDS IL1RAPL1 ITPR1 JUN KAT6B KCNA1 KCNC1 KCND2 KIF1B LIMS1 LZTS2 NR2F2 NSD2 SNTG1 SOD2 SORBS1 SOX10 SOX9 SPP1 STXBP3 SYNE1 TK2 TPM1 TRIM2 TRIP6 TXNRD1 UBE3A UCHL3 VLDLR ZBTB16 ZFP36 ZIC1 ZIC3
Column: pone.0082435.s005.xlsx-EtOH_Responsive_GeneOntolo-Unnamed_38

Genes (56): AP3B2 ARHGAP21 ATP2C1 CAB39L CAPRIN1 CCN1 CISD2 CIT DICER1 ERBB4 EVI5 FOXP2 FRMD4B FXR1 GAS1 GFRA2 GLRX3 GNAQ GRIA3 GRIA4 GRIK2 HDAC2 HECW1 HIF1A HMGB2 HTR1A IL1RAPL1 ISL1 KCNA1 KCNMA1 KIF1B KPNA1 LHX3 LMNB1 MALL NR2F2 NR3C1 RYR3 SGIP1 SHROOM3 SLC12A5 SORBS1 SOX4 SRRM2 SS18 TAC1 TEAD1 TRPS1 TXNIP TXNRD1 TYROBP UBE3A UTRN VAV3 YWHAG ZFX
Column: pone.0082435.s005.xlsx-EtOH_Responsive_GeneOntolo-Unnamed_39

Genes (46): AHI1 CAPRIN1 CIT DICER1 EP400 EPCAM GLRB GNA13 GNAO1 GPD2 GRID2 GRIK2 HADHB HDAC2 HECW2 HIF1A HOPX HTR1A ISL1 JARID2 JUN KCNMA1 KCNQ1 KIF1B LASP1 LCP1 LMNB1 LSAMP NDEL1 NR2F2 NSD2 RHOU RXRA SCN8A SOX2 SOX4 STXBP3 SYNE1 SYT2 TPM1 TRIM2 TRIP6 TSHZ3 UBE3A ZIC1 ZIC3
Column: pone.0082435.s005.xlsx-EtOH_Responsive_GeneOntolo-Unnamed_40

Genes (42): ARHGAP21 ARHGEF9 ATE1 CACNG4 DKK3 EIF3E EVI5 FIGN FOXP2 GAS1 GLRB GRIA3 GRIP1 HDAC2 HIF1A HSPA1B ISL1 JARID2 JUN KCNC1 KCNJ10 KIF2A KPNA1 LHX3 LIMK1 LIMS1 LRP1B SH2B2 SHROOM3 SIN3B SLC12A5 SPP1 SPTBN1 SRC STK38 TNIK TXNIP TXNRD1 USP7 UTRN VAV3 YWHAE
Column: pone.0082435.s005.xlsx-EtOH_Responsive_GeneOntolo-Unnamed_41

Genes (39): AHI1 ARHGEF12 CAPRIN1 CXXC1 DKK3 EP400 FIGN FOXP2 FXR1 GAS1 GPI GRIA4 GRIP1 GSK3B HADHB HMOX1 IDS IRAG1 ISL1 ITGAV JUN KCNA1 KCNC1 KIRREL3 MCHR1 NBEA NDEL1 PSME4 RYBP SEC61G SLC19A2 SYNE1 SYT2 TPM1 TRIM2 TRIP6 TRPS1 VAV3 WWC1
Column: pone.0082435.s005.xlsx-EtOH_Responsive_GeneOntolo-Unnamed_42

Genes (35): AHI1 APOLD1 CACNG4 EPCAM ERRFI1 FGFRL1 FIGN FOXP2 GRB14 GRID2 GRIK2 HMGB1 HTR1A ILF2 ITGB8 JUN KCNA1 KCNMA1 KCNQ1 KCNQ3 LIMK1 NBEA NR3C1 NUP205 PSME4 SHROOM3 SMG1 SORBS1 SPP1 SPTBN1 TK2 TXNIP USP7 ZBTB16 ZIC3
Column: pone.0082435.s005.xlsx-EtOH_Responsive_GeneOntolo-Unnamed_43

Genes (27): EPCAM FIGN FKBP15 FOXP2 GRID2 GRK5 GSK3B HEXIM1 HIF1A ITGAV JUN KCNJ10 KCNQ1 LIMS1 NSRP1 NUP205 SALL3 SLC12A5 SOX4 SS18 TSHZ3 UBE3A UHMK1 USP7 VEZF1 ZBTB16 ZIC1
Column: pone.0082435.s005.xlsx-EtOH_Responsive_GeneOntolo-Unnamed_44

Genes (24): CCN1 EPCAM FIGN FXR1 GRIA3 GRID2 GRIP1 HDAC2 HOPX HTR1A ISL1 KCNB1 KCNC1 KCNMA1 LASP1 LIMS1 METAP1 RYBP SERP1 SPP1 TNPO1 UHMK1 VLDLR YWHAE
Column: pone.0082435.s005.xlsx-EtOH_Responsive_GeneOntolo-Unnamed_45

Genes (19): ATP2C1 GLRX3 GRID2 GSK3B HADHB HFE HIF1A HMOX1 KCNA1 KCNC1 KIF5B LHX3 LIMS1 RTL1 SMG6 TRIM2 TRIP6 TXNRD1 ZIC1
Column: pone.0082435.s005.xlsx-EtOH_Responsive_GeneOntolo-Unnamed_46

Genes (19): DICER1 EP400 ERRFI1 FXR1 GRB14 HIF1A HOPX ISL1 ITPR1 KCNB1 KCNQ3 LIMK1 SPTBN1 TNPO1 TPM1 TRIM2 UBE3A ZIC1 ZIC3
Column: pone.0082435.s005.xlsx-EtOH_Responsive_GeneOntolo-Unnamed_47

Genes (14): CLASP2 HEXIM1 HMOX1 JARID2 KCNA1 KCNJ10 KCNQ1 LASP1 SERP1 SLC12A5 SYT2 TXNRD1 VLDLR ZIC3
Column: pone.0082435.s005.xlsx-EtOH_Responsive_GeneOntolo-Unnamed_48

Genes (9): HIF1A HOPX ITGAV KCNC1 KIF5B SLC38A1 SYNE1 UBE3A VLDLR
Column: pone.0082435.s005.xlsx-EtOH_Responsive_GeneOntolo-Unnamed_49

Genes (9): KCNA1 KCNB1 KCNMA1 LASP1 LIMS1 NDEL1 TXNRD1 UBE3A UTRN
Column: pone.0082435.s005.xlsx-EtOH_Responsive_GeneOntolo-Unnamed_50

Genes (8): ARHGEF12 CISD2 EPB41L3 KCNA4 KCNQ1 TRIM2 TXNRD1 UCHL3
Column: pone.0082435.s005.xlsx-EtOH_Responsive_GeneOntolo-Unnamed_51

Genes (7): JUN KCNC1 KIF2A NBEA SYNE1 TRIM2 UHMK1
Column: pone.0082435.s005.xlsx-EtOH_Responsive_GeneOntolo-Unnamed_52

Genes (5): AP3B2 FXR1 ITPR1 KIF2A LIMS1
Column: pone.0082435.s005.xlsx-EtOH_Responsive_GeneOntolo-Unnamed_53

Paper: PMC3843713 (part 3 of 3)
